Source: Rummagene, which extracts columns of genes from supplementary tables. Genes are given as human symbols even where the study used another organism, and not in the table's order.

Genes (14): ANG, DAO, DCTN1, EWSR1, FIG4, FUS, OPTN, SETX, SOD1, SQSTM1, TAF15, TARDBP, VAPB, VCP
Column: v1.xml-Table_2-Unnamed_0; v1.xml-Table_5-Gene

Genes (16): ANG, ATXN2, DAO, DCTN1, EWSR1, FIG4, FUS, OPTN, SETX, SOD1, SQSTM1, TAF15, TARDBP, UBQLN2, VAPB, VCP
Column: v1.xml-Table_3-Unnamed_0

Paper: PMC4293318
